Paper: PMC8225803
Gene lists read by software from the paper's tables and supplementary files (Rummagene). Names were converted to human gene symbols, whatever the organism studied; row order is not kept.

Column: 41467_2021_Article_24224.nxml--Median_ratios
Caption: the same cell type. The list of selected Tpr-interacting proteins is provided in Table **1**  Tpr interacts with proteins involved in RNA metabolismSILAC IIMATR3SUGP2HNRNPCRALYHNRNPMZNF326TPRNUP153ELAVL1PTBP1GANP (MCM3AP)
Genes (10): HNRNPC PTBP1 SUGP2 HNRNPM TPR ZNF326 RALY ELAVL1 MATR3 NUP153
